Paper: PMC4119971
Source: Rummagene, which extracts columns of genes from supplementary tables. Genes are given as human symbols even where the study used another organism, and not in the table's order.

Column: bjc2014289x4.xls-Sheet1-Unnamed_0
Caption: Click here for additional data file
Genes (169): CD55 CD6 SLAMF1 ENTPD1 LAMP1 KDR CR2 CD83 KLRD1 CD99 BSG LIFR CCR7 ITGA1 FASLG CD9 CD40 FLT3 NCAM1 PLAUR CD151 TNFRSF4 CD14 CD69 THBD CCR3 TNFRSF13B ITGB1 FUT4 IL2RB CD53 FCAR SELL LRP1 ABCB1 SEMA7A PECAM1 IFNGR1 CSF2RA VCAM1 CR1 CD180 FCER2 TNFSF8 SELP ANPEP ITGAE ICOSLG IL12RB1 CD200 NCR2 PDCD1 CDH5 ERBB2 ICAM3 ABCG2 F3 CD33 CD74 CD244 ITGB2 CD36 SELE CD5 CD2 NT5E PSG1 FCGR1A SELPLG CD81 CTLA4 CD58 INSR SPN NGFR CD80 CD72 TSPAN7 CD22 B3GAT1 CD63 CD209 CXCR4 IL7R CD19 CD27 CD86 KIR3DL1 KLRK1 TNFRSF1B NCR1 L1CAM SEMA4D KLRB1 CD4 CD164 C5AR1 SDC1 LILRA5 CD59 IL6R LAMP2 TNFRSF1A GP9 CD7 CCR6 ICAM2 CD274 CD24 CCR5 NCR3 TNFRSF9 CD44 KIR2DS1 CD93 CD70 IL2RG NECTIN2 CEACAM8 ITGB4 MCAM PTPRC PDCD1LG2 CSF3R IL1R2 LY9 ITGB3 ICAM1 CD109 CD37 CD84 ITGA6 ICOS FAS GYPA CD163 KIT CXCR1 CD34 PTGDR2 LAIR1 MME TFRC IL10RA TNFRSF8 DPP4 SIGLEC7 IL6ST IGF1R F11R ALCAM CXCR3 MRC1 TLR2 CD48 SIRPB1 CD47 CD226 CD46 CD28 CD177 TNFRSF13C MUC1 IL3RA ITGA5 IL4R CD38 CD40LG THY1
